Paper: PMC2729372
Gene lists read by software from the paper's tables and supplementary files (Rummagene). Names were converted to human gene symbols, whatever the organism studied; row order is not kept.

Column: pone.0006792.s006.xls-r-Unnamed_1
Caption: very well with that shown in the promoter and expression microarrays (Figure S2 and **Table S4**)  the genes regulated by changes of H3K9 modificaions(0.17 MB XLS)  Click here for additional data file
Genes (402): SOX6, CREG1, TRPM3, PRDM5, SLC35A1, UBE2C, IL12A, SHCBP1, GALNT5, SOX5, COL4A6, GSTT4, CHST2, LAMTOR3, CACNA2D4, NDUFB3, PLA2G4C, RIPK3, ACTA2, SDCBP, RFC3, RUNDC3B, CHAF1B, CALB1, CSDC2, HSD17B4, CKAP4, FMO3, SLC28A2, PRDM15, PI4KB, SIRPB1, PCNT, DTNB, DFFA, MME, C4BPB, SYN3, PLEKHG1, OPN1SW, LIMK2, MED26, TGFBR2, ZP4, SLC16A10, SLC2A12, SFRP1, FGF1, GPR137B, ASTN1, FGF23, TGFBR3, LIMS2, BDKRB1, EYA1, HSD17B2, HUNK, SLC4A10, ITGAE, PCDHA12, CSTA, COL17A1, TRAT1, SREBF1, TNFRSF8, SELENOW, PODXL, NANOG, P2RX5, FOXM1, FSD1L, CTCFL, ESR1, KRT32, CYP3A43, IL24, OR1F1, ALPK2, GRM1, SORBS1, FZD3, CASR, NUCB2, PPP1R1B, ALPL, RAB11FIP4, ENOX2, TSKS, HCLS1, CADPS, ARHGAP31, ASAP3, DNAH9, OR2S2, PDE7A, RFX4, HTR1F, SLC12A6, SULT1B1, CYP2J2, TEC, VSNL1, MANF, TNFSF13, TIFA, MCM7, HOXC6, FOXL2, CDH12, PRSS12, TNFSF10, IL15RA, MPHOSPH9, BORCS5, EPOR, TDRKH, KCNQ3, CLEC11A, CYLC1, BARD1, SH3GL3, GGH, PKP2, HSPB7, CDC25C, HOXB5, KLK13, HK2, CDK2, DSC2, CMA1, KCNK10, TRHDE, RPGRIP1, APC, SLA2, TLR4, PASK, COL9A1, MOG, NRGN, PROK1, GPR171, MAFF, PRPS1, LY6G5B, LGMN, OLR1, NMNAT2, SHB, ADGRG6, TNFRSF11B, PTPRR, CHEK1, H4C5, TSPAN2, PGBD5, MCM10, ESRRB, TIMELESS, PTN, CLIC5, UBE2H, PPP1R14C, MAGEA12, EPPIN, ITGA11, ZNF26, TUB, PCDHB8, NUF2, TPM1, POU1F1, PGLS, KRTAP3-3, SLC26A6, TSHZ1, ALLC, KRT7, ADAM21, APOA4, SLC4A9, CA10, POU5F1, PIM2, TENM2, FYCO1, KCNMA1, MAGEB2, ID1, ZNF711, HELLS, HOXB7, MCM6, ACOT7, CSRP2, BUB1B, KRT37, VARS2, MUC4, KIF21A, IRGC, GCLC, KRT71, FANCM, RPF2, TNF, CRYGA, ICOS, CDC42SE2, STATH, C7, CAVIN2, FTO, MLANA, DPP4, APOBEC2, ANPEP, PCDHGC3, RBL1, TRIP13, HTN3, LECT2, CD93, ISL1, INHBB, SYT4, EFR3B, TKTL1, CDT1, UPK1A, GPX2, MRGPRX3, OLFM3, IGF2, POU2AF1, SH3GL2, CDH7, ADGRF5, SULT2A1, NEK7, BCL11B, TTK, MALL, MYLK, CFH, HIPK3, SUV39H2, PEX16, CCL8, TGFBI, MEPE, CBX1, SIGLEC6, ZIC5, SPIB, RNASEH2A, CPE, NDRG4, SRGAP1, NOB1, NID1, INHBA, ASPM, CDCA7, DYSF, WARS1, ADAM22, IBSP, WWC1, FZD7, B4GALNT1, KIF23, GAP43, WNK4, SERGEF, RSPH6A, IER3, IBTK, H2BC21, CDC20, NTN4, ITGB8, PER2, COL4A4, CCNE2, FABP4, THBS1, ALDH1A2, IAPP, HAS3, RFC4, CDKN3, DSPP, CETN1, RAD51, NOX1, PBK, TCF21, ABCC9, NEO1, LIN28A, FPR3, SLC44A1, NFKBIE, HOXB2, RNF19A, RNF135, RRM2, TAS2R13, UCP1, KIF4A, ASF1B, MDM2, LILRB2, FUT9, CDC7, LEP, MAN1C1, KL, BCL6, MXI1, CPXCR1, FGF4, PRICKLE1, FNDC1, DOP1A, PON1, CRABP2, WNT2, PPP1R12A, LRP2, BIRC5, PITX2, CTNND2, SYCP1, KRT34, TNNC1, NR3C1, HBB, CENPA, DAZAP2, POU6F1, DHFR, CLCA4, NR4A3, KLF1, TAF5, PRDM6, CYYR1, GRIK5, FBXO6, MYOT, HOXC5, TP53I3, CEBPB, EFS, ZNF280A, ANKRD7, DGKB, VIT, RGCC, CFB, SLC14A1, YWHAZ, IL4, RSPH1, SERPING1, PCLAF, OR52A1, ANLN, MITF, FXYD1, DDX4, ATP6V1B2, STEAP2, CD5L, C9, LDB2, KRT19, KLK11, FGL2, MMP16, TPM2, CYP4F2, FEN1, HSPA1B, RPL28, CD8A, MSC, ANP32E, ELN, CRLF1, NPC2, ITGA1, SMC4, ZNF365, LMNB2, ABCA8, KCNMB4, CCNF, KHK

Column: pone.0006792.s003.xls-Primers_for_Real-time_RT-PCR-Primers_for_Real-time_RT-PCR
Caption: the quality and the amount of total cDNA. The primer sequences are shown in **Table S1**  primers for real time PCR(0.02 MB XLS)  Click here for additional data file
Genes (21): CDC25C, CDC20, NFKBIE, CCNE2, TGFBR3, CTNND2, MDM2, VDR, RUNX2, NANOG, ALPL, WNT2, TGFBI, OGN, INHBB, GAPDH, FMO3, CDKN3, CDC7, MCM7, PITX2

Column: pone.0006792.s003.xls-Primers_for_ChIP_PCR-Primers_for_ChIP_PCR
Caption: the quality and the amount of total cDNA. The primer sequences are shown in **Table S1**  primers for real time PCR(0.02 MB XLS)  Click here for additional data file
Genes (18): CDC7, NFKBIE, WNT2, TGFBR3, OGN, CDC25C, MCM7, PITX2, TGFBI, FMO3, ALPL, CDKN3, MDM2, CCNE2, CTNND2, INHBB, NANOG, CDC20

Column: pone.0006792.s005.xls-up-regulate-HUGOname
Caption: more than 2 folds down-regulation upon the differentiation process, as shown by the microarrays (**Table S3**)  differentially expressed genes(0.46 MB XLS)  Click here for additional data file
Genes (771): UCP1, DMAC2L, ETV4, CBS, CTSK, CRYL1, SH3GL3, DKK1, IRAK1, ZNF395, LAMA3, SERPINE1, FMO2, PSG6, PPP1R15A, ZBTB21, ADAM21, TNFRSF8, CYP7B1, SIGLEC6, PDGFRA, CCDC102B, TNIP1, TENT5C, CAMTA2, MATN3, LHFPL2, FABP4, BTG1, NR1D1, SDC4, NHSL1, AFDN, HERC6, XG, HSD11B1, DFFA, TRIM35, MYO10, RGL1, MSC, LPAR6, GALC, RAB29, CUTC, SMPDL3A, MGAT4B, LYPLA2, DPP7, MED28, MRGPRX3, GASK1B, RORB, VPS41, CYLC1, ZMYM6, GPX2, TMEM176B, GNPDA1, SESN2, DTNB, HBB, UBE2H, TIMP3, TKT, RNPEPL1, GPM6B, RGN, BTN3A3, STATH, TGFBR3, SOCS2, HSD17B4, MTX1, NCK1, LECT2, FMO3, IL15RA, POU6F1, ABCB6, NEK6, PDK4, STAT3, NFKB1, MED26, GPRASP3, TMEM147, ARRDC2, FDPS, SLC12A6, KIT, PTDSS2, SHOC2, IAPP, CD55, GDF5, PCDHA12, KLK11, SEMA3E, MITF, PRDM15, FRZB, DYRK3, LGALS8, HSPA1B, KCNK10, VRK3, PCDHGC3, RSPH1, WARS1, EDEM1, BHLHE40, TNFAIP6, UBE2B, PER1, LAMC1, CLEC2B, SLA2, FOXO3, GPC3, AMELY, ANPEP, MT1E, CASS4, SEMA4B, DGKB, CYP3A43, OXA1L, CSTA, GYPC, FGF4, EIF2S3, CSTB, PDPN, POU1F1, BEST1, TMEM38B, RRAGC, UVRAG, PARD3, LETMD1, INMT, IGF2, CLN3, ZBTB16, INSR, FBXO6, ADAM17, ADGRF5, PLEKHO2, CTSD, SLC4A10, CRYGA, CBLB, DAZAP2, TCF21, DUSP6, HTR2B, PKNOX1, KRT71, PIK3R1, SAT1, TTPAL, LTBR, ICAM1, ELF1, IER5, RPL17, ATG13, PPP1R17, HEXB, LAMA2, ESR1, RPL13, NEBL, APOBEC2, SH3TC2, BCL6, NNMT, TCN2, DDIT4, C1R, DDIT3, CTCFL, PNMA2, MEPE, FUT9, TEX2, YARS1, ACVR1, IL1R1, TNFSF13, CD82, NDRG1, ACYP2, NRCAM, FBLN2, CYB5R1, RPP25, CILP, EIF3E, PRXL2A, MAN1C1, AHCY, IGBP1, FAM20A, BORCS5, SOD2, MANBA, SAT2, MXI1, NTRK3, WASF3, SAMHD1, GSTT4, TKTL1, WNK4, CHRDL2, NLGN4X, RBPMS, TMEM204, CDH7, RNF167, STMN2, DOK5, MX1, SLC28A2, IFI30, SUSD6, ADAMTS1, SLC4A9, CEBPG, MME, SCARB1, KL, GLUL, ATF4, SRGAP1, LILRB2, SUV39H2, CREG1, FCSK, VEGFB, LDLR, MYC, MDM2, DNAH9, COPS8, DSEL, EPS8, GAS7, GLB1L, GPX3, FTH1, XPNPEP2, DUSP23, THAP8, ITPR3, SFRP1, PLEKHF1, PCK2, ZNF106, ROM1, USP46, EDN2, NPC2, MANF, MUC17, NUDT14, OGFRL1, LACTB2, COX7A1, SPOCK1, FZD4, MFAP5, MCL1, KLHL10, TSHZ1, AMPD3, PDGFRL, KCNK15, CDKN2A, FKBP5, ZNF436, AKR1C1, PSKH2, EIF1, RPL28, BIRC5, SYN3, RNF24, FABP3, AUH, GPX4, EEF2, MPZL1, PTER, CPE, MAP4K4, CASP1, DNPEP, GPX1, ZNF581, FAM216A, NID1, DPP4, PARD3B, GNPTG, LRP2, PTGDS, S100P, NDUFB3, H2AC6, EVA1C, RNF135, CTSA, MECOM, KLF9, TXNIP, SMIM3, DNAI2, DHRS3, ZIC5, PNRC1, CLCA4, OLFM3, HMOX1, OMA1, YBX3, CLIC5, DEPP1, ISG15, CYP4F2, IFNGR1, ASAP3, CEBPB, CNTN3, STON1, INHBB, POLR1D, CES1, BAALC, GPNMB, SERGEF, ALDH1A2, ABCA9, CNNM2, KDSR, GRN, FAXDC2, MGLL, RPGRIP1, ZNF365, CXCL8, PLSCR1, CHI3L1, C2CD2, UBIAD1, NCOA7, ANGPTL1, OPN1SW, CXCL1, CHST2, P2RX5, CFD, CFH, MAP4K3, CSNK2A2, COL6A3, SULT1B1, CMA1, VWA8, EMP1, SORBS1, CD5L, ISL1, MAPKAPK3, LIPT1, GBGT1, TRIB3, ESR2, CFB, VARS2, PHKA1, STS, SNCA, CDH12, COL9A3, SOD3, OSBPL3, LPIN1, SERPINA3, UPP1, CPM, ZC2HC1C, ANKRD7, ITPKC, OGN, APOA4, BIRC3, PDGFD, PDE1A, RCBTB2, AKR1C4, ASIP, UPK1A, NFE2, CTSB, CD93, KCNJ15, FAH, YBEY, MAFF, NOP53, CELF2, ZNF277, TNFSF12, B4GALNT1, HTR1F, IFI44L, FOXO1, CYP4V2, FBLN5, ZFP36, FANCM, TPP1, RGCC, IL12A, AOX1, LAMTOR3, SCD, ATP6V1B2, CD8A, SLC35F2, DHX58, XPC, RIPK3, MCOLN1, ATF5, EFR3B, NOB1, PIR, SLC18B1, RPS27, SERINC3, COL17A1, NOX1, SMARCD2, RSL24D1, NDRG2, STEAP1, BRI3, PKP2, ACSL1, GRM1, P2RX4, TSPAN5, CIDEC, CCN5, C4BPB, PAX8, IFIT3, ABCA6, CALCOCO2, CCNI, WIF1, CFHR2, TFPI, SYTL4, FTL, H4C5, TRIM47, ZNF597, SUGCT, TM7SF2, RAB3IL1, KRTAP3-3, SLC44A1, PI4KB, PILRA, CETN1, TBC1D8, UBE2L6, ARHGEF15, C1QA, FADS1, SREBF1, SERPINF2, COLGALT1, STAT5A, PPL, ASB13, SOX5, SLC7A7, LRRC8D, PSMB8, CCDC3, VRTN, ALG12, GOT1, HSD17B14, MAGEA12, MGST2, UNC5B, GPR171, ISLR, OR1F1, SERPINF1, H2AC17, DOK2, FCGRT, UGCG, EPHX1, H2AC18, GCLC, PON1, C6orf120, IL24, FXYD1, PTPRO, PGBD5, CLU, SLAMF6, SQOR, LACTB, C4orf17, KDR, PLIN2, PGLS, GRB10, SULT2A1, FZD3, DDX4, LIN28A, KRT37, SNX9, SYNE3, RPS6KA2, ADGRG6, F3, SPART, COL4A6, ADH5, TNFRSF11B, STOM, TRIM4, RPL36, APOE, FOXN3, XPOT, SLC18A2, RPS19, LAMB1, LRMDA, SPRY2, WDR19, IRS2, ARHGAP6, APOD, LGALS3BP, FAM162A, SRPX, CARS1, FGF23, SQSTM1, LITAF, IRX4, TMEM126B, BCL2L13, RAMP2, TIFA, SLC2A3, PRUNE2, DSC2, CERT1, OR2S2, PCYOX1, CYSTM1, FYCO1, ZHX3, M6PR, SH3GL2, FUT8, CALB1, DSPP, MEGF9, SLITRK1, GALNS, MED6, FPR3, FMNL2, CTSO, SERPING1, APBB2, TYSND1, PLAU, HCLS1, BABAM2, CCNG1, HMGCL, MUC4, CARD6, CLGN, PLA2G4C, MTSS1, AK3, PC, TSPAN2, ELANE, DUSP5, EDNRB, C1S, ADAM22, MAGEB2, KLK13, BLVRB, STRADB, HSD17B2, CORO6, PARP12, ADA, PRG4, TLR4, PTPRR, SLC43A1, MYOT, ADM, RPF2, GLRX, LHFPL6, FMOD, NPC1, CLDN1, TAS2R13, EGFR, TMBIM1, SEC14L1, IL17RC, LSS, KLF1, LY96, GRIK5, CTSL, APOL1, PTGIS, STMN3, CST3, RENBP, RIN2, BMAL1, LGALS3, MUC7, JAGN1, GLB1, SEPHS2, CNOT12, VAT1, C7, ITGB8, CTNS, NINJ1, MMD, NPAS2, CORO2B, DEAF1, C9, CCL2, AIFM2, ASPN, SYT4, VIT, CRLF1, APOL6, RELB, COLGALT2, SULT1E1, ABCA8, CHST7, ALLC, GGT5, WDR82, DNAJB9, VDR, SHMT1, TP53I3, IRF1, PROS1, PRDM6, NFKBIA, SLC40A1, CRELD1, OR52A1, NEDD9, MYBPH, COL9A1, TFPT, FJX1, SPACA9, PRICKLE1, TSKS, NFKBIE, RNF130, KLHL21, CTDSPL2, IMMP2L, HSD17B11, SLC2A12, SLC26A6, CST5, ANTXR2, TNFAIP3, KRT34, TNFSF10, ADGRL4, KLF5, PLXDC2, SLC35A1, TRMO, TNFAIP2, MID1IP1, SLC31A2, WBP2, CDKN1C, CYTH3, OSER1, PCBD1, ASTN1, GPR137B, SDCBP, NR4A3, CEBPD, GAS6, GCHFR, INO80B, TOM1, ALDH1A3, GBP2, FAM107A, ALPL, SELENOP, EPPIN, INSIG1, HSPB8, ADPRM, H2BC21, KRT32, DUSP3, SLC3A2, FICD, FGFR1, SSH2, DLGAP4, SRPX2, GDF15, HUNK, ZBTB43, EIF3D, IL32, PTX3, PHC2, NMNAT2, IFITM1, CA6, TGFBR2, FBXO32, PHYH, ICOS, WDR35, HRK, ATP5MC2, IFIT5

Column: pone.0006792.s005.xls-down-regulate-HUGOname
Caption: more than 2 folds down-regulation upon the differentiation process, as shown by the microarrays (**Table S3**)  differentially expressed genes(0.46 MB XLS)  Click here for additional data file
Genes (585): HELLS, B3GALNT1, KIF20B, GATA2, TPM2, POU5F1, TENT5A, PODXL, DSN1, SLIT3, GUCY1A1, EPOR, CKAP4, KIF23, ACTA2, DONSON, FST, PITX2, SUV39H1, KIF20A, UHRF1, RFC2, GMIP, SOX4, CLSPN, IL7R, ZFP69B, ZNF711, LRRC17, MYH10, PRC1, DACT1, SPIB, LRRC7, TRAF5, KPNA2, HOXB2, GREM1, C1QTNF3, CD24, CDKN3, CXXC5, SENP7, PDE7A, HES1, MYLK, SEL1L2, KCNMA1, KIF18A, HOXA7, GPSM3, TRAT1, CCNB1, TROAP, CDH3, NLGN2, EPHB2, BDNF, GGH, STMN1, CDT1, FKBP1A, LRCH2, EPHA3, KIF15, EXO1, ST7, NACC2, GABRE, COL4A4, ID4, TFPI2, GREM2, WNT2, HOXC6, MTF2, PASK, FERMT1, STARD9, SULF1, MAP3K13, CDH18, KIF22, SHB, STEAP2, TPM1, IVNS1ABP, PEX16, RAD51, CENPU, PRSS12, PDE4B, ANKRD36B, PRTFDC1, NREP, MC1R, NUSAP1, TIMELESS, PIM2, BCL11B, SYNPO, FEN1, ID1, LRR1, RASSF1, FASTKD2, NKG7, KRT17, CRABP2, FNDC5, ADAMTSL1, FRAS1, RAB11FIP2, NDRG4, SMC2, PSENEN, SDC3, DKK2, ADAM12, CTNNAL1, RFX4, TAF5, CSPG4, OLFM2, ASPM, ARMCX2, ADGRL2, LMOD1, LUM, HSPB7, MCM3, MGARP, NUP205, MLLT11, GNG2, POLE2, ZFP64, CSDC2, CPZ, NUF2, SYNM, MARCKSL1, CYYR1, P3H2, RNASEH2A, RAD54L, ACTG1, ODF2, NLRP1, CKS2, BCL11A, DLGAP5, ITGA4, COL14A1, HABP2, H2AZ1, PIF1, HK2, FGL2, ITGA1, GRP, HTN3, NEK2, CHEK1, CALD1, COL11A2, PRPS1, DNM3, CENPM, CEP41, GSE1, TMEM131L, PCNA, CHAF1A, TCF3, HTRA3, H4C3, RFC4, CSRP2, MCM10, ZNF26, ITGA11, EML4, BARD1, GLIPR1, FRYL, COL1A1, RAB11FIP4, TDRKH, HBEGF, KIFC1, FBXO5, CRY1, CACNA2D4, CEP55, MCF2, HOXC5, ZNF33A, ORC2, PENK, HAS2, DIAPH3, RHBDL2, GAP43, RARB, CCNE2, CDA, APC, LRRC1, WNT2B, KLF2, CACNG6, NETO2, FAM13C, CH25H, RAD51AP1, NRM, JPT1, ADAMTS5, ACYP1, STAT2, CDH2, LY6G5B, EZH2, SKIL, AHRR, GJA1, NTN4, CCNA2, NSD2, RRM2, FGF18, TCEA3, MND1, BUB1B, ARHGEF39, OR51B4, PPP1R3C, CKB, LGMN, CDK2, RRM1, GTSE1, LMNA, SCGB1D2, TENM2, CNN1, ARHGAP23, PAFAH1B3, NUCB2, ASF1B, BMP5, SELENOM, RFC3, DDX18, TTC3, COL8A1, MXD3, NUP58, CDCA3, SCHIP1, NR3C1, IBTK, CDH13, MCM7, MASTL, POU2AF1, TAGLN, E2F7, SMC4, MIS18A, MPPED2, SERPINB2, GALNT7, TRHDE, FRMD4A, CCNB2, SOX11, COLEC12, BRCA2, AURKB, CRYAB, MOG, NEO1, ZNF224, RAD54B, FBN2, CCNF, IRGC, ANP32E, ST6GALNAC2, CDC25C, KNSTRN, IRX5, TGFBI, SYCP1, HOXC8, ORC1, TUB, ECT2, TK1, CENPH, YWHAZ, LDB2, BDKRB1, PTK7, CHN1, HAS3, FMN2, ACTG2, RUNDC3B, LIG1, PCNT, EYA1, DRAP1, TRIP13, IL4, DCLRE1B, MAN2A1, COL5A1, SORD, KRTAP1-5, OIP5, VCL, OSBPL9, PRRX2, MAD2L1, ARHGDIB, ITGAE, GPX7, MPHOSPH9, POLA2, IBSP, CXCR6, HMCN1, ACTR2, GRK2, FOXM1, ARL6IP1, INHBA, CPXCR1, UBE2C, PROK1, NDC80, NTF3, DOP1A, HS3ST3A1, ICAM2, SYNJ2, KHK, LOXL1, ABCC9, CTNND2, KIF11, ELN, PAQR3, FLNA, ANKMY2, BRCA1, TNNC1, PPP1R14C, USP1, CFAP74, ENAH, MYO19, PEG10, PTPRF, OXTR, GHR, TBXA2R, SPC25, SGO2, SNAI2, FNDC1, HS6ST1, LIMK2, PDLIM7, ZNF93, NANOG, NEK7, SLC16A10, ATAD2, FLI1, MN1, EXTL1, MYBL2, CENPN, MYL6, PTN, FSD1L, THBS3, ESRRB, PIEZO2, TCF19, COL2A1, CHAF1B, H2AX, EFS, CASR, CENPA, CDC27, TUBD1, LSR, AUTS2, FOXD1, MAGED1, KRT7, AURKA, ABI3BP, VSNL1, BUB1, CYP2E1, TPX2, HIPK3, ATL1, TNFRSF25, CDCA2, CBX1, ENC1, TTK, LIMS2, MSH2, SPAG5, DPYSL3, HP1BP3, PER2, SGCD, PRIM1, EDN1, LMNB2, DKK3, PCDH10, MCM6, EPDR1, STK32B, EXOSC9, MEX3B, ZNF184, RSPH6A, YWHAH, MYBL1, DEPDC1, HOXB7, CPA4, LOXL2, RAD18, LTBP1, TUBA1B, TMEM200A, SEMA3C, MCM2, SRSF10, PKMYT1, INF2, GP1BB, AKAP12, MELK, TSPAN13, PRND, CPXM1, CADPS, CEP43, GPC4, CDCA8, SELENOW, CDCA7, LDHA, MRE11, FAM149B1, PNN, PSRC1, SHCBP1, POSTN, ITGB1BP2, NRGN, SKA1, EMID1, CPAP, EIF4EBP1, FRK, OLR1, ZKSCAN3, ZNF587, PCLAF, BLM, FOXL2, GPR37, DSTN, VEGFA, UBE2S, ARHGAP11A, SDC1, PMCH, MMP16, KIF21A, MKI67, CHST11, GEM, CAVIN2, DOK6, IGFBP5, DYSF, PRSS23, VRK1, SYTL2, NPTN, DYNC2I2, THBS1, KNTC1, ALPK2, SEZ6L2, CDC7, WDR1, CIP2A, TYMS, FGF1, KIF2C, ACTN1, SLC14A1, EDIL3, HSPB3, MEST, GRIA3, LRP4, CEMIP, MCM5, NKTR, KCNMB4, SNAI1, TGFB3, TOP2A, CCDC88A, PLK1, HOXB5, CSRP1, S100A4, SYNPO2, GOLGA6A, ADAM19, THY1, IFT81, RNF19A, PBK, CIT, MBP, WFDC1, DHFR, HOXD3, ZP4, SSTR3, SACK1D, CDH15, IER3, GALNT5, KIF4A, PCOLCE2, FZD7, TFCP2, PHF7, CSE1L, TPD52L1, CENPF, SIRPB1, ANLN, MYCBP, RBMX, HEPH, TNC, CKAP2, CLEC11A, KRT19, CDC20, ZNF469, PRDM5, CENPL, KCNQ3, UBE2T, RBL1, GUCY1B1, SOX6, SMC3, HAPLN1, MALL, PPP1R12A, CRIP1
